Paper: PMC4291530
Gene lists read by software from the paper's tables and supplementary files (Rummagene). Names were converted to human gene symbols, whatever the organism studied; row order is not kept.

Column: supp_jem.20121192_JEM_20121192_TableS3.xlsx-Table_S3-Unnamed_11
Caption: Supplemental Material
Genes (79): ABCG1, ALOX5AP, ASNS, BTG2, CEBPG, CFAP53, CHAC1, CHRNA9, DCT, DDIT4, DGAT1, DMBT1, DNAAF3, DUSP5, EVC2, F2RL3, FOXP2, FXYD2, GJC3, GPT2, GTPBP2, HES1, HEY1, HOXB9, ICA1, IL11, IL36A, ITGB2, ITPK1, KIF6, KLF10, KMT5B, LGR6, LMO2, MCF2L2, MDFI, MMP1, MMP3, MMP8, MPST, MXI1, NAGS, NCOA7, NFATC4, NOTCH4, OPLAH, P2RX5, PCK2, PDE4B, PDZD8, PLA2G4C, PMEPA1, PRSS16, PSAT1, RNF180, RREB1, SESN2, SEZ6, SGSH, SH3KBP1, SHMT2, SLC26A11, SLPI, SMARCD3, SYBU, TMED3, TMEM190, TNF, TREM1, TREML2, TRIB3, TSC22D3, UCKL1, VASH1, VLDLR, ZDHHC14, ZFP64, ZFP69B, ZNF518B
